Paper: PMC2634713
Source: Rummagene, which extracts columns of genes from supplementary tables. Genes are given as human symbols even where the study used another organism, and not in the table's order.

Column: 6604820a.nxml--Unnamed_0
Caption: SNPs showed no evidence of an association with invasive epithelial ovarian cancer (ovarian cancer; **Table 2**)  Summary odds ratio (per allele) and 95% confidence interval for risk of invasive epithelial ovarian cancer among the indicated OCAC studies for SNPs that showed no association with ovarian cancerCOMTCYP1A1CYP1B1CYP17ESR2XRCC3
Genes (6): COMT CYP17A1 CYP1A1 CYP1B1 ESR2 XRCC3
